Gene lists read by software from the paper's tables and supplementary files (Rummagene). Names were converted to human gene symbols, whatever the organism studied; row order is not kept.

Genes (20): LGALS7 NKAIN4 GPM6A RSPO1 MSLN MUC16 CD74 HSPB1 LRRN4 PKHD1L1 KRT19 CAVIN2 UPK3B FGF1 TMEM176B CLU GAS6 CAV1 SLPI UPK1B
Column: ADVS-12-2407976-s001.docx-1-apCAF_score

Genes (20): IKZF2 ICOS NEB CAPG NFKBIA TNFRSF4 MAF SAMSN1 FOXP3 ARL5A KLRG1 TNFRSF18 PIM1 IZUMO1R GLRX VPS54 TNFRSF9 IL2RA CTLA4 CD2
Column: ADVS-12-2407976-s001.docx-1-Treg_score

Paper: PMC11948035
